Paper: PMC8971130
Gene lists read by software from the paper's tables and supplementary files (Rummagene). Names were converted to human gene symbols, whatever the organism studied; row order is not kept.

Column: 41586_2022_4410_MOESM3_ESM.xlsx-DE_PEspecific_heatmap_genes_noC-Gene; 41586_2022_4410_MOESM3_ESM.xlsx-DE_PEspecific_heatmap_genes_noC-ENSEMBL
Caption: gestational age (GA) at delivery. HIST2H2BE is also known as H2BC21. See Supplementary Table **3**  See Supplementary Information file for description
Genes (59): ABCC3, ACOT7, AP2A2, APP, ASAP2, BICD2, BMP6, BTG2, C1orf116, CDC14B, CDK6, CDKN1A, CLK4, CLU, CTDSPL, CTTN, EGLN1, EGLN2, ELK3, FRY, GAS2L1, GCLC, GFI1B, GIMAP4, GMPR, GP6, GRAP2, H2BC21, ICA1, KLC1, MADD, MAN2A2, MICAL2, MSI2, MYL9, MYLK, MYO1C, MYSM1, OPTN, PANX1, PITPNM2, PLAC8, PRUNE1, PTCRA, RBCK1, RESF1, RGS6, SART1, SCN1B, SYTL4, TGFB1, TGFBR1, THYN1, TRIO, TYMP, U2SURP, UBL4A, VNN2, ZNF664
